Paper: PMC2784015
Source: Rummagene, which extracts columns of genes from supplementary tables. Genes are given as human symbols even where the study used another organism, and not in the table's order.

Column: v1.xml-Table_3-Unnamed_0
Genes (5): F13A1, LIPC, MMP3, NOS3, PPARG
